Paper: PMC5517520 (part 38 of 64)
Source: Rummagene, which extracts columns of genes from supplementary tables. Genes are given as human symbols even where the study used another organism, and not in the table's order.

Column: 41598_2017_5960_MOESM5_ESM.xlsx-Supplementary_Table_5-Unnamed_279
Caption: (PKSP) search to identify novel putative substrates of these kinases. The resulting search produced 1234**5**  Supplementary Table 5
Genes (1342): PRG4, AFF2, MYOM1, EPS15L1, BARHL2, ARHGAP32, SRRM4, CDSN, DMKN, ZBTB7C, CDC42BPB, ATXN7, SPCS1, HOXA1, FREM1, SH3KBP1, PAM16, PLXNA3, SHE, CYP4A22, POU2F2, SNF8, TRIM37, MXD4, DOCK9, UIMC1, HIPK2, CLASRP, DUSP7, PBRM1, SLTM, GALNT14, PKD1, BPTF, IL9R, CSPP1, RBM6, BIRC6, TGFBR1, SLC17A1, GPR153, USP24, SPICE1, KMT5B, CAMSAP2, DLX2, NHS, DPP10, DEPTOR, CDH5, SLC32A1, EMSY, FBXL7, JRKL, EI24, PHC1, PHF8, NPAS1, TOGARAM1, YY2, TMEM125, ABCC4, PER2, EPN1, RPRD2, ROR2, VBP1, MC2R, STAG3, STAC, OSBPL7, EIF4A1, CDH19, ALK, CSNK1E, LINGO2, MARF1, CDH9, SKI, PCDHB3, DEPDC5, PRR13, TARS3, PDZD7, PPRC1, SMARCC2, MXD1, NRXN2, SYTL1, RIPK1, KNTC1, CYP4F2, ANAPC1, C2orf15, NAF1, KCNA6, DAB2IP, HCN4, FAM13A, CUBN, NEK10, SYN2, AVPR1B, WEE2, PRR16, CHD1, SOX4, HIVEP2, SMG6, CYP4V2, EML1, ANKRD18A, ANKRD11, KDM5C, GRIK1, FGA, CNOT2, TRIM61, FAM133A, MUC21, PPM1E, TAF4, DGKI, FAM133B, SMTNL2, PACS1, EML2, LNX2, AP3B1, GLRX2, DOCK4, HPS5, ESPN, CCDC60, ZMYM5, KIAA0232, ORC1, PHF11, ABCA4, ABCC10, KAT6A, PLCB1, DIAPH3, GYPA, FAM90A10, SLITRK1, PLPPR4, IL37, DACH1, PDE3A, HSPB7, DNAH10, HEG1, TTC12, CCAR2, KHDC4, PROSER3, EPS8L2, ARHGAP21, DNAJB8, ANK3, ING3, SLC1A6, TRO, RUBCNL, SHROOM1, SYNPO, VCAM1, EIF4A3, TECPR1, IQSEC2, SALL4, ATL2, FAM193A, USP9Y, NAV3, SHROOM4, DNER, NUP62, GRAMD1B, CASP8AP2, MADD, CHRD, MYOCD, CRYBG3, SRRM2, LIMS2, MBTPS2, SRRM5, TMEM39B, FAM90A22, PRDM2, SHOX, SF1, ATP4A, CD4, COL23A1, TNPO2, OBSCN, SCARB2, MAP3K13, CYP4F3, ILKAP, GLI3, UBL7, ZFHX4, HDX, KRABD3, GPRIN3, CEP170, HHIPL2, MPDZ, CAMSAP1, E2F4, NUP58, UBE2O, TTLL9, SUZ12, DENND4A, GRAMD1A, OR9G1, TACC2, GCOM1, ARID4B, PIK3C3, NUFIP2, PCDHB5, TNPO1, TOX3, RBPMS2, VWA5A, SNAP91, SUSD3, MXRA5, CDCA2, UMPS, GOLGA7B, CRTC2, ITPKB, ARID1B, ZNF554, CCNT1, KIF13A, STAC3, STON1, CDH23, PRR14L, USP36, FAM90A7, USP34, EN1, PRR18, HOXC6, COG5, FRY, SYBU, TSLIG2, SETD1A, PODXL2, PCDHB10, ZNF385D, ZNF692, RAPGEF6, FBRS, CHIA, SPRY2, C16orf82, SMG5, UNK, SH2B2, ZSWIM8, CEP350, KIR2DL5A, LRP5, LIN54, SEM1, LBP, MTTP, CYP4X1, PLEKHG3, FERRY3, MGAM2, LRFN2, FCRL3, C19orf33, AGBL2, PIAS1, ELL, FOXN3, TPR, NUP214, TRIM31, BRD3, SP1, ARHGEF10, PASK, HMG20B, POU4F2, TUBG1, TBC1D5, DVL3, KCNV1, CRTC1, TLCD4-RWDD3, PCLO, GLI1, RBM23, NFIA, TNN, DPAGT1, BCL2L1, KDM6B, CLIP2, BTBD7, KIF3C, PIP5K1C, KIF26B, ATN1, FOXA3, HYAL2, RUSF1, NBN, RNPS1, SLC1A5, TANC1, EMC7, UBQLN2, ADGRG7, RSRC1, SLC5A5, MIDN, NKPD1, GOLGA3, MYO16, NPB, CITED2, DRC3, FPGT-TNNI3K, MAP3K7, ZNF598, ZNF257, SLC7A1, ZC3H3, CHN2, WWC1, DUSP16, IFT43, POGZ, PCDHGA8, AKAP11, PDPR, ADAMTS7, WDR88, ZKSCAN5, CCDC62, GYPE, OR1S2, USP9X, PTPRA, OSBPL6, MORN1, PNISR, CCDC39, RTBDN, SHISA3, TNRC6C, PPP2R3A, MAPK7, PLEKHG5, HNF1B, GFM2, YBX1, RING1, POM121, PHF3, RMI1, SIGLEC7, RALGAPA2, FAM90A8, SCNN1B, SLC22A7, TNIK, DENND4C, SLC23A1, NPAT, KLHL15, KCNN2, RBM33, TRDN, TBX21, TTLL4, ZDHHC18, MIGA1, CCDC85C, DYNC1H1, SLC1A7, PILRB, RADX, NRG3, NDRG2, ZNF865, ALMS1, CMTR1, MYOF, LSAMP, FAM194C, SENP7, CASZ1, PLEKHG4B, AFF3, TAF4B, FCRL5, EAF2, OVOL2, SYNJ1, NALCN, TFCP2, BRD2, MYBL2, CDH13, STRADA, PTPRQ, KIFC1, CHD8, CNOT8, DCAF5, CDH18, TUBG2, SLCO2A1, NUP62CL, ZNF775, FIGNL1, XPC, SOX21, OR51V1, FRYL, KIF1A, CCNT2, OLIG1, TSTD2, PCNX1, SCAF1, PRF1, EGR1, RNF135, ZC3H18, EDC4, MAVS, SPHKAP, CCDC85A, EIF2AK3, CEBPB, NCOA4, CYP4A11, ATP13A4, RIN1, DIP2B, CABIN1, SH3PXD2A, LRP8, FAM227B, CEP192, UBN1, P2RY10, CXXC4, TCF3, VGLL2, ZNF532, ARHGEF11, KXD1, CIB2, BRAF, KRT3, ACSS2, VCAN, PARD3, KLF12, TTC14, DIDO1, YBX3, ACADSB, PRRC2A, BRPF1, SIPA1L1, MIIP, TMEM40, KCNMA1, ZNF362, SRCIN1, CDH8, FAM90A14, MUC12, MT-ND2, DYTN, CNOT7, COIL, CBX8, RFX2, NR4A1, RAPGEF2, NDST4, IRS2, NUP153, SOX11, MICALL2, FAM135B, CUL4B, FILIP1, EML3, RBM15, FOSL1, CKAP4, ZNF207, EIF3H, KIAA0825, INPP5J, PKP3, PRRT4, CACTIN, ZFC3H1, SLCO4C1, CDHR2, FAM81B, PMS2, PLEKHG2, FAM161B, ADGRV1, WNK3, ZNF281, MICALL1, STXBP1, FLCN, SLC36A3, CD34, MKRN1, SYDE2, PLAG1, FOXF2, FNIP2, SRRM1, CDH22, CSF1R, MUC4, MRTFA, TDP2, EVX2, GJC2, HRNR, TNRC6B, PLCB3, BRWD1, TNKS2, RPUSD3, PRDM6, UNC5CL, NPSR1, FA2H, MPRIP, CUX2, KCNH8, NRXN3, SLC4A11, ATXN7L1, ANK2, IRAK1, PLXNB3, TUBE1, NHSL2, FBXL12, YY1AP1, BICDL1, PLXNB2, RALGDS, ID1, GBX2, PER1, SEC14L2, TP53BP1, CSMD2, CAMTA2, EPB41L3, DVL1, JCAD, RFX1, CORO7-PAM16, RTN4RL1, PILRA, NUP54, MICAL2, NCKAP5L, STXBP5, RYBP, SREBF2, ECT2, KANSL3, KIR2DL5B, SH3BGRL, SRGAP2, NAP1L3, SETD1B, DUSP10, PCNX3, PLEKHG1, SP4, RAPH1, CLN3, SPDYA, PCBP2, ASPH, UTY, CCDC144A, MAP3K21, CD300A, EPB41L4B, CBFA2T2, AJAP1, SLC10A3, SRGN, CDAN1, CRYBG2, URB1, ABHD8, FNBP4, TMEM165, ANKS6, N4BP3, HK3, SRSF8, UNC119, SERPINA11, ANKRD17, GPC6, LRP6, ARB2A, RIOK2, CHL1, MS4A6A, CSMD1, HIVEP3, CCDC149, MEGF10, CFAP65, ASXL3, STARD9, KRT76, LOC400499, ADGRG5, STAB1, BTN3A1, GCC1, CYP4F11, DPP9, FAM90A1, INTS1, LYPD8, TSC1, TNFAIP6, TTC34, MYO18A, CYP4B1, RNF40, CACFD1, MAST4, ERBIN, LDLR, CTTNBP2NL, SNX21, UBE2E1, HNRNPLL, PLS1, ABI3BP, ERCC5, GSDMD, PHF19, TRIO, FOXI1, OLIG2, SLK, CACNB4, MED1, VPS37A, KMT2A, IGSF10, CCDC6, OR52N5, VAC14, SDR39U1, LMNB2, SALL2, CCM2, HSPG2, AKAP13, ULK1, TEX15, RNF19A, INS-IGF2, BAG3, MISP3, ZNF608, EMCN, GPR161, APC, MAGEA10, ANKHD1, LZTS2, PGBD4, CSRNP1, ARHGAP6, EEIG1, SYMPK, SERTAD4, RASSF10, EZHIP, ACAN, CYB561D1, CPD, RBM4, ZNF653, CACNA1I, AFF4, GATA4, TNFRSF21, DMXL1, CPLANE1, MUC20, PHLPP1, TFE3, MEIOSIN, PPP1CB, REXO1, BICC1, IPO13, RAI1, IRF2BPL, CHPF, PUM2, USHBP1, ASAP1, ASXL1, CCDC106, LRRC41, GATA3, EFCAB3, SUB1, KDM6A, STKLD1, MLLT10, FAM120C, DCHS2, ZNF106, MUC19, FXYD5, MORC3, OSBP2, SGF29, CDCP1, FLT4, KIAA0319L, PCDHGC5, GALNS, MBOAT2, MLLT1, CTNND1, FCHO2, TLR3, SLC6A12, ACSL6, EPRS1, HUWE1, STIM1, VIPR1, SAMD4A, PCDHB9, APOLD1, CEP126, SYNE1, UCP2, FAT4, CDK5RAP2, PHLDB1, SMC6, CNTNAP5, TSPAN16, IL6, TNS2, PHF2, PKHD1L1, SNED1, NISCH, GATA5, GAB4, ENDOD1, PIK3R5, EPHB6, ABCD4, BRICD5, EGR2, SRCAP, TMEM121B, CD99, SETD5, CDH3, MTMR14, LRRK2, AGFG1, NKX6-1, TSPOAP1, PLEC, DYRK1A, PTGIR, VSIG10L, BRDT, ARFGEF3, BICRA, GPR88, NOM1, MAGEC1, SHANK1, C19orf47, CEACAM20, PPIG, DUSP8, PCNT, CYREN, RAP1GAP2, CYP4F22, CCNL1, TUBGCP6, MUC16, PXK, ABCA6, LURAP1L, MGAT4B, NEK4, CWC22, SLC35H1, MEX3A, MBD5, NAV2, ACHE, AEBP1, TTC32, MUC3A, HECTD4, KAT14, CTDSPL2, GHRHR, UBTF, ADGRG4, GLOD4, CHD9, NOL4, MUC22, SHB, ITSN2, HMCN1, INTU, FHDC1, CSMD3, NRG1, SAP30, CAPN15, IRS1, MINK1, TMEM266, FNIP1, PPFIA3, CDH2, PCIF1, MLLT3, SIPA1, MED13, COPS5, C5orf52, MC4R, ZC3H14, EFNB1, PRDM16, TENT4A, MEX3B, ANAPC16, TBC1D2B, AGAP2, CILK1, CEP76, SSH2, ACRV1, PSEN1, TASOR2, NCAM1, NFASC, MUC5B, NUP88, FER1L5, STAT1, ATP10B, RCOR1, ZNF512, USF3, MAN2A2, ABCA13, OPRD1, ELOA2, BAHCC1, ABCD3, TBX3, STON1-GTF2A1L, ADCY2, PAX6, CNTNAP2, GRIN1, KIF3A, TLE1, RLIM, MUCL3, CCP110, DST, MAGEB6, HLX, NR1D1, CBLL1, RNF126, ZFYVE28, MEPE, DCAF6, RAD51B, PCDH15, PATJ, DSCAM, CD14, RP1L1, H1-10, MAP4K4, TEDC2, ADAMTS9, CBARP, RCCD1, MUC1, RNF10, HTR1F, GDF6, SPEG, CDKN2AIP, MARK4, ZFP36, RAD23B, TRIP12, IRGQ, HCFC1, TMEM179B, PRR30, LRPPRC, SLC13A5, BCL11A, CBX2, APOL1, TUT7, VCF1, VPS35L, DAGLB, FLNB, SART1, KIAA1614, BAG6, SLC49A3, PRICKLE1, SMTN, MMRN2, QSER1, HJURP, UNKL, PNN, GAS2L1, HPS4, RASAL2, PRAG1, ZFHX2, FBLN5, MRC1, CPAP, PALLD, ZBTB4, PWWP2A, HOXD13, ESYT2, NHSL1, APP, HCN1, MUC6, MSL2, HERC2, PUM1, LMBR1L, SP8, PRC1, DYNAP, ERF, HDGFL2, TMEM80, CHD7, CIRSR, ACIN1, MLLT6, CPEB4, FPGS, NDRG4, GIT1, DDX3X, NOSTRIN, DIP2C, APOL4, ZNF703, ROBO4, MUC17, CFAP97, FRG1, POLQ, EPOP, POU2F1, EFNB2, KIAA1549, EDAR, CDK13, PCDH18, RNF111, SLC23A2, TLCD2, BRWD3, EYS, ADAM22, LLGL2, TMEM132A, IFFO1, CAMTA1, HOOK3, PTPRZ1, PPP1R12A, BAIAP3, POLR2M, PCDHGA7, HIPK1, EDA, WHRN, KIAA0319, OTX1, JMJD6, SLAIN1, AHCTF1, PHKA1, RANBP10, ABHD12, SLC7A2, UBN2, KIF3B, BCL6B, EIF4A2, TIMM8A, SLC67A1, CREBZF, KIF1B, LRIT3, POU6F2, SLC25A43, FN1, MGAT4A, USH2A, TNR, OR3A3, TEX2, CD44, FAT2, BRD4, ZMYM1, PHC3, RIPOR2, FSIP2, SHOX2, ZAP70, SEC24B, HOXD4, PLG, GRID2, SALL1, R3HCC1L, ESYT3, SGIP1, GARIN5B, TBX1, SMNDC1, GLCCI1, NLRP9, DMBT1, FBXO45, BPIFA2, BLTP1, SLC16A12, USF1, PCGF2, UGGT1, TLE2, SIMC1, SNAP47, FRMD4A, SNAPC4, SLC13A3, PLCE1, MYO15A, PKHD1, F5, BTN3A2, GPR26, PACS2, MAP2, SLC1A3, ZNF503, TSHZ2, ONECUT1, TCERG1, SMURF1, BTN3A3, POM121C, ROBO2, SPRED2, SLC39A8, DSG4, CYP4F12, FOXO3, SMG8, SLC35B2, TLE3, ZNF169, UBAP2L, BHLHE22, SIK3, BRD10, DSN1, PRR36, LAMA2, PHC2, GRIP2, LYSET, ANKIB1, ABCA7, DSG3, KCTD12, IFNGR1, SNX7, MUC3B, SRPK3, USO1, PLPP2, NFAT5, IRX3, GSDME, CADM1, SEZ6, MAGEB6B, RIN2, FOXC1, CCR9, ITGB4, UBQLN1, DBNDD2, DCHS1, DIP2A, DCAF11, FNDC7, DNAH12, NR5A2, ARID3B, MPHOSPH9, C2CD2, OR3A2, FAM90A23, ADCY8, SACK1H, AAK1, RFC4, TCF20, SH3RF3, NRXN1, SLC10A4, ARHGAP33, BTAF1, NOLC1, ACVR1B, HNRNPL, SPAG8, ABI1, SLC44A5, TMEM131, CYP4Z1, MLH1, AP3B2, SZT2, DOCK3, ARHGEF6, NUP42, PRKAA2, ADGRL3, TSHZ3, PDZD9, FAM193B, BCLAF1, SPEN, MED12L, EVI5, MAP3K10, TMEM213, NLRC5, CYP4F8, SAP30BP, HOXD9, ONECUT2, INTS7, RUNX1T1, NRG2, UBR4, SLC16A4, BAZ2B, ABCC3, MED12, SPATC1, ARHGAP39, CLUH, DNM2, TTLL8, ENPP3, EHHADH, PRMT2, CFHR4, ITPKA, HASPIN, DYNC2LI1, SLC7A3, CDH4, TTBK2, TMEM131L, MAN1C1, CENPN, SHC3, ZCCHC10, RCL1, PAPOLA, COP1, NKTR, PRKD2, MTUS2, BCOR, LRP1B, GTF2IRD1, WNK2, EFR3A, DNAH1, HECTD1, KRT1, GFRA1, LCA5, RPTOR, SMG1, MS4A4A, MAP3K1, PTPN18, SMG7, SOS2, MCTP1, ARL6IP4, SGCE, EBF2, PLK4, DMXL2, PABIR2, RPE, SFSWAP, MUC5AC, TSHZ1, GPATCH2, NRP1, FAM90A9, WNK1, FAM90A26, TSC22D1, PHLPP2, DSPP, FRMD6, WNK4, OR4C6, SLCO1C1, RREB1, TNRC18, MYADM, RAP1GAP, TAPBPL, STAU1, MAST3, CDIN1, SECISBP2L, CNTFR, MSR1, DCLK1, GBA1, ZNF839, TTN, SERINC3, PCNX2, C2CD3, TUBD1, NLRP2, MAP7D2, ADAMTS12, EPHB3, NUDT5, KMT2C, STAC2, AMDHD2, CEP68, APC2, DHX37, GREB1, LIG1, SH2B1, KDM3B, KCNJ3, MCC, CACNB2, SMC4, KLHL1, FLG, GRM1, TSC22D2, HLA-DPB1, CWF19L2, NFE2L1, TNNI3K, SMG9, CHEK2, CRB3, IRGM, MMP23B, ABCG1, IGSF22, NBEA

Column: 41598_2017_5960_MOESM5_ESM.xlsx-Supplementary_Table_5-Unnamed_280
Caption: (PKSP) search to identify novel putative substrates of these kinases. The resulting search produced 1234**5**  Supplementary Table 5
Genes (871): CACNA1A, TULP1, PCDH15, STRADA, REEP1, SNRNP70, TTLL6, LENG8, CPLANE1, PRR36, CROCC, TMEM237, DDX3X, SPEN, STPG2, PPP1R3D, SREK1, NKX6-1, SHISA2, ZNF2, SNURF, SDK2, SRSF4, CHD9, SRSF2, ATR, SLC47A1, NYNRIN, SORBS2, MIIP, IL1RAPL2, AGAP2, TMEM121, IRX6, CHFR, NDRG2, DDX43, PRPF40A, PRSS27, NADK, NUMB, SRSF8, H2AX, H2AC14, HS6ST2, DGLUCY, FBRSL1, AMOTL2, LRPAP1, VSIG10L, HDAC7, PPP1R26, HSP90AB1, WRNIP1, LPAR5, RNPS1, HCN3, MYC, ECSIT, CHRND, SIM1, IGSF5, HEATR6, ANKRD26, MFSD6L, TWIST1, CPAP, SLA2, ABCA3, U2SURP, PTPRQ, DAPK3, CASP8AP2, MYB, DOCK7, SKIL, SMG6, PDS5A, DCD, RCOR2, PI4KA, OBSCN, AMBRA1, VPS13C, TRA2B, NF1, BIN2, UBR4, ERBIN, FLNA, CASKIN1, RIMS1, TNFRSF6B, RPS6, CHSY3, HTR1E, ARL8B, IER2, BLM, EIF3G, CARMIL1, CARHSP1, NMBR, NSUN2, CACNA1H, GSDMD, MALSU1, CEACAM20, CLK2, DUSP26, CHPF2, OTOP1, TULP3, ADAD2, CBLL2, RNF6, SVIL, SCNN1A, TBC1D25, RELN, RSRP1, NOS1, MPRIP, COBL, GANAB, UQCR10, PROS1, DMTN, DPYSL2, NPB, ASAP1, JARID2, ABCC12, INO80, PCNP, CBX4, MAPRE2, SPTBN2, ABRAXAS1, TAF8, RIPOR2, NFRKB, SRBD1, RSRC1, NPHS2, HSPA4L, ELFN1, GRK7, TTC6, GLYATL2, NCAPG, SPIN1, TTI1, SRCAP, STK35, DTD2, TARS3, SULF2, OBP2B, NT5DC3, HELZ, ZFP91, ANKRD17, WDR3, BCLAF1, USP43, RAPGEF6, SLF2, LONP1, CBFA2T3, KIF1A, ADAMTS5, NSD3, SQOR, DMWD, CXXC4, ALS2, ARID3B, BTBD7, NCOR2, RINT1, WNK2, GRAMD1C, SCUBE2, MARK3, APBA1, CIC, TBC1D14, NDRG4, SPDYE2, SPDYE16, PCLO, PXN, KDM4A, SPDYE4, ADGRF3, HCN4, CDKN2AIP, TDRD12, ZNF74, TRIM54, CACNG3, ASCL2, IQUB, TTLL5, ZNF106, PLK1, PAG1, SRCIN1, PHF20, C2, FNIP1, JPH3, TAS2R20, DUSP29, DOCK6, SRSF5, DENND1B, PRP4K, SON, H2AC12, C1QTNF4, KRT24, PGA4, FRMD5, CDC42BPA, CGNL1, ESYT2, TOPORS, FRYL, RMDN3, SCIMP, MAP2, ZMYM6, STAR, PRAM1, SH3GL1, CASKIN2, TBX2, KANSL1, EDN2, SPECC1L, UNCX, PTPN6, PREX1, SLC4A11, BAZ2B, NELFE, CCDC88C, FGD5, MTSS2, CAMK2G, R3HDM4, FAM47A, DEPDC1B, SRRM3, CISH, ZRANB2, RNF39, HCN2, ZNF683, NPAS3, RPRD2, ABCC11, RAD52, TNPO1, CACNG4, SLC22A31, PLEKHG3, MCC, RNF225, GATA2, ALX4, CLASRP, CLEC4G, FGFR2, SMOC2, GIGYF2, MKI67, INVS, CHKB, TFAP2E, CNNM2, CECR2, HERC2, TCF20, GRAMD2B, RNF213, OXGR1, FAT2, SP8, PPP1R37, GALNT18, ETAA1, AP3B2, NRDE2, HECTD4, TTC7B, CADPS, SCML2, SLX9, RAB11FIP1, SPDYE3, LEMD2, SRSF3, TMEM18, C18orf63, ZNF652, KIF13B, TMEM151A, CS, AJM1, RBM15, GRAMD2A, CCDC80, SPATA21, TECRL, MYRFL, CENPV, RAD51AP1, TMEM132D, GCSH, NRG2, NKAPL, SIPA1L1, PGA5, PLIN3, WWP1, CAMK1G, H2AC18, CNNM4, SCAF4, THADA, SPDYE6, GPR158, BFSP2, ABCA4, USP4, SGSM2, TECPR2, KIF26B, ROR1, PDE8B, RNF141, CUL9, MAST2, PHC1, DOCK2, NDEL1, DNMT3B, KIF7, RYR2, SACK1B, SCAF8, SRPK2, PITPNM2, CKMT1B, LRIF1, CBX2, BLTP1, SRRD, PLIN1, TMEM64, TEX13A, SHANK3, ZNF300, CHP1, BICDL2, SSTR3, C19orf53, SPOCK3, CDKL5, IRS4, SRSF10, PPM1H, EVX1, NDUFA10, CLDN5, RBM45, FAM13A, FAM76A, LUZP1, ATP10D, TTN, ARSI, ZNRF1, SH3RF2, MAP3K6, PATJ, CDY1, DBF4, FLT4, CDK12, DDR1, MAGEB6B, GBP3, MTG2, TBX3, GAREM2, PANK4, TNPO2, ZFC3H1, CFAP44, NPHS1, ATXN7, CEP170B, TNKS, NAA38, SBNO2, FRY, CASZ1, TET2, ZNF770, BRD2, RNF157, HAPSTR1, RAI1, MTA1, PHACTR1, DKK3, IQSEC1, DGAT1, NET1, SCNN1D, SLC12A7, LLGL2, ABCC2, ASCL4, PLBD2, SH3PXD2B, FTCD, GATA3, PRMT7, FXR2, SELENOV, UBR5, CDC25B, ITGB1BP1, HIVEP2, ASPM, WWC2, H2AC4, VAPB, H2AC11, CACNG2, ATCAY, TRPV6, HDGFL2, POLDIP2, CCSER1, HMX2, FBF1, SPDYE1, GLI3, ATP11C, PDZD2, ARHGEF17, C4A, POMT2, TTC7A, MYCBP2, ZZEF1, WBP2NL, SELENON, CDC14B, RALGAPA2, TMCC2, PRB1, SYNJ2, ARHGAP21, POLR1E, CDY2A, SETD2, HDAC4, MAP4K1, OPRD1, CKMT1A, BMPR2, SYNGAP1, PPP1R3E, ACP3, AQP2, CIRSR, EPHB1, JPH1, INTU, TNS1, ABCC5, H2BC1, EPHB3, TMEM39B, TMEM132C, NKTR, TASOR2, H2AC25, MARK2, H2AC1, PPARGC1B, TET3, PRB2, SPDYE2B, FAM193A, SLC27A3, KLHDC7B, CASR, PLEC, PGA3, ABLIM3, THYN1, EXOC8, TRAF4, CLIP1, GLI1, PRICKLE2, RASIP1, UBL7, FDX1, TTC14, PSD, CACNA1I, GRM5, LPAR3, TAF9, TOE1, RALGPS1, MACROD1, SRSF6, COL6A2, PROSER2, RANBP1, CPSF1, FLG, NUDCD3, KIAA1614, PRKD1, RACGAP1, UNK, FNIP2, TBC1D4, NCBP3, UBE2E1, MAP7, MAST1, PC, EYS, UNC13C, TBC1D30, SRSF11, TRIP12, GSN, PKHD1L1, FOXP1, MAPKAP1, H2AC6, DSG3, THRAP3, PPP1R16A, ARGLU1, TULP2, ARL6IP4, GRM7, VPS45, SH2B2, ZC3H10, ZSWIM2, NCOR1, ARHGAP9, GAA, HCN1, C4B, TPD52L3, RFC1, ESR2, H2AJ, WHAMM, RAB11FIP4, RASAL3, ARHGAP22, EPG5, PGBD5, AKAP6, AARS2, C11orf98, CHST5, SUSD3, DEPDC5, UBTF, USP21, IGSF6, LSM11, COMMD4, HIVEP3, FCHO2, UNC5A, SUB1, FFAR4, RAPGEF2, RECQL5, PRCC, LEPR, PLCH1, UCK2, FCMR, SASH1, BAIAP3, ARHGEF5, TOP3A, UTP14C, TRPV1, NAE1, FDXR, TBC1D9, TCEAL1, PCNX3, APC2, S1PR3, EIF2AK2, EMSY, MYO18A, PKP3, CEP57, H2AC20, ANO7, EIF4G3, CLASP2, JAM2, TCTN1, ZC3H3, C16orf86, RIMS2, MTMR14, NR1I3, EDEM3, RUNX1T1, SHROOM1, ISCU, FHDC1, SPEM2, PHRF1, HEATR9, FOSL1, ZC3H18, SPEG, NRP1, CACNG7, RUFY3, METRN, CTNNA3, ATP2B2, EPHA4, MARF1, CHERP, TGM7, DCLK1, APBB2, CACNG5, EI24, ZDHHC3, KLHL31, CDH1, MED12L, PNN, AP5Z1, NUP98, AMER2, VAX2, ABLIM1, EIF2AK3, ZNF608, NOP2, PARP15, UNC5D, KRT8, SCUBE1, AKNA, UTP14A, IGDCC3, PTGDS, IL17RD, GDF7, EAF2, ACSM6, H2AC21, RPS6KA2, SPATA31H1, ABCA1, LAMA3, LDLR, CENPC, SRSF12, KCNJ16, TENT4B, CWF19L2, RDH10, HYCC2, CBY1, GYS2, SLAIN1, KCNS1, ARAP3, SFI1, CACNG8, SARDH, STK25, SORBS1, IL6ST, LMNB1, USP34, GBP1, HSPG2, MYOM3, GTPBP3, TNS2, AKAP12, SRRM1, TMF1, RPS16, EPHB2, RAP1GAP, TP53BP1, TBC1D1, TRPC5, RFWD3, SRSF7, HDAC5, TOGARAM2, USP22, SFMBT2, CDC42BPB, PUM2, ACIN1, MAN2B2, USP44, ITGAL, SUN1, MROH8, SRRM2, ZCCHC10, PKP2, FGFR1, UNC79, PPIG, ATP13A1, RBBP8NL, IL9R, RUNDC3B, RBM15B, MMRN2, SMARCE1, AAAS, C4B_2, NCAN, EPHB4, GPR39, DENND3, ZSWIM8, PSMA2, GRB10, COL6A3, SACS, PLEKHG4B, MACC1, TBC1D24, SIK3, SHANK1, C9orf43, H2AC7, ABCA10, DYNC2H1, AVL9, BCORL1, IMPDH1, PTMS, BIRC6, PRKD3, TRABD, ARX, HDAC9, SH3GL3, UNC13D, POU6F2, PDE3A, ARHGAP19, CHRM1, COG6, CXADR, PLEKHG1, RIN2, CCDC197, PBRM1, TUB, DNAJC4, ZC3HAV1, NUMA1, LRRIQ1, BICRA, RANBP10, STT3B, SLC24A4, POLQ, SYBU, ZNF174, LRRC49, SPDYE5, TMEM70, POMGNT2, DAPK1, KLC2, DDX47, KLC4, MRPS23, PIF1, GLI2, SRRM4, VILL, BTAF1, AP1M1, GAL3ST3, C2CD3, LIPE, NGF, PTPRD, AEBP2, WAPL, FAM124A, SLC25A24, CENPE, FGD6, CACNA2D2, GALNT7, USP36, FHAD1, CTTNBP2, AFG2B, CCNL2, SYDE1, POLI, TRPM3, SHROOM3, MDFIC, KAT6A, DOCK8, ERICH3, PIGK, CCDC27, PCARE, DDX28, PANK2, LHX9, ZNF592, IRAG1, GALR1, RIMS3, MED26, GDF15, NUDT19, TSEN54, ZNF280D, KMT2A, SRSF1, DHPS, CCDC138, HEATR3, MTUS2, DBNDD2, TFEC, NECTIN3, OTUD7A, TMEM177, STAG3, PPFIBP1

Column: 41598_2017_5960_MOESM5_ESM.xlsx-Supplementary_Table_5-Unnamed_282
Caption: (PKSP) search to identify novel putative substrates of these kinases. The resulting search produced 1234**5**  Supplementary Table 5
Genes (10): PHF20, C8orf48, PRKD2, MPP7, GIT1, PRKD3, ORC1, PRKD1, HDAC5, ZNF784

Column: 41598_2017_5960_MOESM5_ESM.xlsx-Supplementary_Table_5-Unnamed_284
Caption: (PKSP) search to identify novel putative substrates of these kinases. The resulting search produced 1234**5**  Supplementary Table 5
Genes (24): NOS3, TGFB1I1, PTK2B, RLF, FSIP2, SRCIN1, FGF6, SOX10, OGDHL, HSF1, VWA1, KLKB1, NID2, DNAH9, CYP4V2, RSPRY1, FAM171A1, SIPA1L1, CCNL1, VPS8, PALM2AKAP2, CKAP4, NOS1, PELP1

Column: 41598_2017_5960_MOESM5_ESM.xlsx-Supplementary_Table_5-Unnamed_285
Caption: (PKSP) search to identify novel putative substrates of these kinases. The resulting search produced 1234**5**  Supplementary Table 5
Genes (478): SH3RF3, ADGB, PHB2, ZNF511-PRAP1, OLFM2, MISP3, VN1R3, TBL3, ZNF763, AMN1, UNCX, SH2B3, MYD88, VPS35L, DIP2B, SETBP1, EXD3, SMG1, ACACA, CLASRP, CSMD1, BICRA, MTF1, IL17RE, SRRM3, KBTBD7, ZNF132, SALL4, ADNP2, EP300, TLCD3A, RAD51AP1, NBEAL2, TRIM67, CACNA1S, BRPF1, RNASE4, GABRA6, PPP1R12C, PERM1, FAM90A26, RNPS1, KDM5D, ECT2, NPAS1, SLC35E3, GLI3, THSD7B, TRIM64, LIF, DENND5B, OSBPL10, ZNF791, WHRN, EVC2, NUP153, SAMD8, DOLPP1, HAX1, SACK1A, ATXN7L1, WWC2, RPUSD4, DCC, PLXNB2, SRXN1, RANBP10, PHLPP1, FOSB, CHRND, RAD52, NHSL1, ZNF287, GPR137C, PIAS1, KLHL8, TTLL11, SPAG11A, H2AZ2, SOCS1, SP8, HECTD4, BAG3, NCOA3, CALM2, TMEM9B, CACNB4, MUC6, OCA2, MARK4, C11orf58, LDB2, PCDH18, ZCCHC10, CSF1, FAM90A8, HDAC9, SPTLC2, ZNF469, CASP8AP2, NEK10, APC, SIK1, ROBO4, HTR3D, NDC80, SHF, AMOT, MAGEB6B, AP4M1, SPATA7, FBRS, TENM3, TBC1D4, IGSF1, TRIM64B, OR51G2, MYC, SLC2A4RG, MARF1, CACNA1G, MIGA2, CEACAM20, TSC22D1, FBRSL1, ASGR1, CAMKK2, TRIM49B, GPAT2, CIITA, OLIG2, ZNF436, CAMSAP1, MRPL46, AZIN2, CDCA2, CX3CL1, MLLT10, H2AZ1, VCF1, CDK5R1, SLC45A4, SBF1, BLTP1, CRTC3, HECW2, ADAMTS13, ISM1, RSL1D1, EPHB6, POLI, GTF3C5, USP20, NCKAP1, FAM90A23, GAL3ST4, TSPAN16, PLCH1, PLCH2, DNMBP, OSBPL5, NMRK2, GALK2, SMPD3, ADCY3, URB2, ARID1B, NF1, FRY, NUP54, CDH24, HEATR5B, MARK1, ITPKA, SYCP2L, SYCP2, PCNX3, PPP1R9A, KIRREL1, AJAP1, VARS2, TM7SF3, SPTY2D1, GGT6, MAGEC2, SRRM2, KIF18A, SCN10A, RPS6KA2, NFE2L1, GALNS, CRTC2, ATF2, MEP1A, MAST3, NRXN1, NFKBIE, TYRO3, TMEM94, SPATA2, GLI1, JMJD6, ZNF701, TSSK1B, MUC16, SPATA2L, FAM120AOS, SPAG11B, TRIM64C, ZBTB4, CENPV, CPT2, MARK3, DOCK5, CAD, GAS2L1, TRIM56, TNNI1, MED1, KBTBD6, MAGEB6, FAM3A, GPI, PCDH15, CKAP4, MARK2, FOXB1, JAG2, KIFC2, ZNF211, PATL1, TTC34, CPS1, RUNX1T1, AKR1E2, FRYL, TRIP12, SGIP1, PTPRG, FAM90A22, KCNMA1, WDCP, TRIM60, UTP14A, DDIT3, RSRP1, GUF1, MBTPS2, KMT2A, POU2F2, ACADM, TACR3, TICAM1, ZNF556, HTRA2, ZNF550, CCKAR, ABCC12, SLC25A19, CNOT3, HIPK2, C12orf71, C2orf81, USP54, TCP11L2, NRG3, CRB3, SUCO, UBL7, LRTM3, SLC25A32, KANSL1, WDFY4, LRWD1, ARFGAP1, NIM1K, TDRKH, DNER, MAPT, CFAP65, CCDC186, ANAPC1, BMPR2, FAM90A10, NCDN, GPR146, ABCB8, WWC1, LRP12, C10orf88, ERCC2, KIF26B, CBLC, MPDU1, SENP7, KRT10, PPP1R12B, STT3A, S1PR5, LAMTOR4, CCNT2, CLK3, PCTP, SH3PXD2A, NKX6-1, PPARD, CATSPERB, MTMR4, CDC42BPA, NR3C2, KIF23, RARS2, DACT2, SEC16A, PSD3, MEGF8, CRYBG3, FAM90A14, NUP214, NLRP2, FAM90A9, KIF7, RGL4, PCDH11Y, APC2, FBXL18, CTC1, RAPH1, GRB7, ADAMTS10, ATN1, PSD2, TMEM200C, IFIH1, PIGV, CRTC1, TRIM32, SYNE1, CNTNAP5, CEP250, MYO16, SLCO2A1, ZNF77, CHD9, ZNF256, MOK, NAV2, CACNA1F, EYA2, FOXF2, ARHGEF26, COQ9, ARHGAP6, THSD7A, SIK2, CNNM1, MINAR2, VCL, SACK1D, SNX18, MAF1, AP5B1, ZNF511, PPY, DLX2, TLK1, NYAP2, PDZD7, C2orf78, MBD6, HOXD13, RASSF4, ZNF518B, SHARPIN, BRAF, TECPR1, FAM90A7, SPIRE1, CDKN2AIP, SLC24A2, KDM2A, RBM15B, RAVER1, ADGRL2, RAI1, GREB1, SLC12A6, KIFC3, CACNA1C, NUAK1, AFF2, CLASP2, SIX2, DENND2A, LOC102724428, FAM124A, PAN3, ARHGEF2, MED13, TNRC18, MEIOB, CFAP100, VWF, TSLIG2, TMCO6, ARMC5, CNTN2, SVEP1, USH2A, SMTNL2, UBASH3A, MAPK6, SLC25A15, TMEM237, RBM15, EDC4, DIS3L, SIK3, NUAK2, SHE, B3GALT4, MAGEB16, TMPRSS13, INPP5J, KIAA0232, RALGDS, POU6F2, PIK3AP1, CPD, PPFIBP1, RALGAPA1, AMOTL2, STAB2, KLB, HASPIN, LZTS2, CCDC57, ING3, MAML1, TENT4A, IRS1, SLC35H1, TTC14, RNF135, KLF12, CNTN5, WASHC4, ZNF524, HADHA, UNC80, CSF1R, SLC6A12, NLRP7, MPRIP, EEF1E1, SYN2, USP22, RAX, TTBK2, PSD4, FOXO4, COIL, DOCK2, BNC2, CNOT12, TEX11, BIRC6, GREB1L, NMBR, SNRK, NFATC2, DPM1, PPP1R3G, ZNF521, SLC29A3, ZWILCH, AGTPBP1, AEBP2

Column: 41598_2017_5960_MOESM5_ESM.xlsx-Supplementary_Table_5-Unnamed_287
Caption: (PKSP) search to identify novel putative substrates of these kinases. The resulting search produced 1234**5**  Supplementary Table 5
Genes (169): PDZRN4, DNALI1, TCF12, PCDHA3, SLC33A2, MAGEB17, DNAI4, UMODL1, TRARG1, ZBP1, SIGLEC1, ARHGEF5, POU2F1, ASTN1, ADAMTSL1, ADGRG4, TREML2, TAF12, DNHD1, GRIP1, COL23A1, KXD1, CHRDL2, SCLY, FGA, SDC3, SSTR4, CELSR2, CROCC2, TRA2B, OR5H14, OLIG2, SLC16A10, ATP8B1, RAF1, DHH, SPATA31A5, SLC26A11, PDZK1IP1, DST, ARID1A, ASPG, MEIOB, ARID5B, DOCK8, ARHGAP28, STT3A, NEURL1B, SLC6A5, CFAP74, RNF17, PCNX1, ZNF512, SHROOM4, SLC39A2, SRRM4, SRSF6, RNF19A, KMT2B, HTRA3, MRPS15, GJA1, PGAP2, MAP2K1, TAS1R3, CLASRP, AZU1, SLC46A1, DOCK10, PADI2, STRN3, ATP5MGL, SLC35A3, ZZEF1, SPATA31A6, OR5H1, MUC17, KLK10, SPATA31A7, SPATA20, SLCO4A1, CELSR3, INAVA, BAD, SPATA31A1, PSMD2, GLMN, RALGAPA1, GREB1L, MACF1, TRPV1, PI4KB, CD1D, HPSE, HIC2, MAP2K2, PTK7, MUC3A, CEP164, ZPBP, SPPL2A, RAB7B, PRR14L, KANK4, HRH4, USP51, HTR5A, VPS13B, ZFHX2, ATG16L1, ATRNL1, LRRTM2, SP2, SAFB2, SLC60A2, SHROOM2, FOXO3, GALNT18, VCF1, FRMD4A, AQR, HIPK2, TTN, TAS1R1, XK, PTPN3, KCNN2, ADCY4, SAFB, BRAT1, BBS5, ABCC9, NMT2, ZNF396, DPEP3, SHPK, HPSE2, SPATA31A3, TRAP1, LGR5, FAM170A, DEPDC1, OR2T11, ATP8B3, NET1, DQX1, GNPTAB, VASN, MCM3AP, KCNH3, OR7D4, MS4A7, PITPNM2, ALPK3, FGF6, BTRC, ZNF202, ZNF536, ESAM, PIK3R5, SLC35D3, C12orf42, PLEC, IRS1, AKAP4, XYLB, MRPL28, PIAS2, CNNM2

Column: 41598_2017_5960_MOESM5_ESM.xlsx-Supplementary_Table_5-Unnamed_288
Caption: (PKSP) search to identify novel putative substrates of these kinases. The resulting search produced 1234**5**  Supplementary Table 5
Genes (441): IGFN1, MAPK1, IQSEC3, CAMTA2, EAF2, TOP2A, PSTPIP1, CNOT1, TRIM58, MYO6, ZXDB, ARMC2, NOMO1, BICC1, TEX55, NCR3LG1, EPHX4, NUP160, FOXP4, CEACAM20, RAPGEF5, PTGER4, KIF24, DSP, RALGAPA2, MAU2, ROR1, RET, CTNND1, HEATR1, CATSPERG, TPO, ANKRD31, FAT3, NUP85, PDK1, SPATA31A6, ARHGAP23, HELB, GABRG3, CARNMT1, SSR1, ABCF3, NSRP1, WASHC2A, CREBRF, MDM4, CDH24, RAB3GAP2, KDM5D, HNRNPH2, DZIP1, SIDT1, PCDHB10, ACADVL, LEMD3, PLXNC1, ANKS1B, NUP188, EPHX1, ARHGAP31, SCYL1, CCDC15, SNPH, PPFIBP1, VIRMA, MACIR, MAPK3, HBP1, CEP295, PCDHB5, PPBP, CHD8, NTSR1, FGD5, RACGAP1, SMTN, REV3L, SNX18, TTC23L, PRCC, TANGO6, SNRNP200, SLC35A3, MLH3, TTLL1, RHOT1, MRGPRD, MMP9, GMNN, NOL8, TVP23C, ITGA3, ATP2B4, CIITA, TPCN2, NCBP2L, CDH16, MYOM1, ARHGEF26, SPOCD1, SPATA31E1, MAP2, POLR1A, NLGN2, TIAM1, SLC38A10, SPMIP4, PPFIA2, RPGR, ALPK3, DBF4, UQCC1, KDM5A, PPFIA4, SIRPG, PTPRH, EPOR, HERC2, RUNDC1, PALM, ARSA, RARG, POMK, FAM184A, CNTN5, GPATCH1, GCSAML, TRPM3, RUSC2, SERPINE1, SERPINA3, ZZEF1, CTDSPL, SYNM, ASCC3, LCORL, HERC1, ERCC6, RC3H2, GOLGA8B, ATP2B3, ARHGEF17, IDUA, SMCR8, INPP4A, ATP2B2, PLEKHM2, IRS4, PDS5B, PEX26, OR13C2, TIGD1, DNAH17, FBXO41, ZFY, PLEKHH2, TNN, PTMS, C2orf78, ANAPC2, MAGEL2, LUM, AKAP10, PTPRB, RICTOR, PDS5A, ARAP3, ERICH2, SRPRA, ADAMTSL3, TTBK1, PRLR, SPICE1, ASAH1, PODN, TCP11L2, S100PBP, KCNJ16, DYNC2H1, GBP5, INO80D, PATZ1, RARB, PHF3, NAV1, SERPINA10, PLXNB1, HECW1, NRROS, RASSF10, KIDINS220, ARSD, MUC17, SIRPB1, CDC7, CHD2, UNC13B, NOMO3, LRRC47, UBXN4, RNF216, EHBP1, PDZD8, CFAP263, FCGRT, TECTA, WHR1, GH2, MINAR2, LONP2, SERPINA9, PRKDC, ESPN, DIP2A, STK10, CAD, EBI3, SMU1, ROBO1, TMEM39B, GAB3, CACNA1C, KAT7, PPFIA1, CDH10, OR13C9, TULP4, SPATA31C2, SLC41A2, LYST, FRY, PLEKHA8, FRYL, TIE1, MYT1L, MBD3L1, GRM1, ITGB3, FAM3A, RO60, MIER1, PCDH18, TTN, ATP2B1, EIF5B, PEX7, ZMYM6, PDE4DIP, SNX5, CACNA2D2, TTLL12, LRRC7, EEF2, USP4, ZXDA, LGI3, CEP350, CSRNP2, GPR179, TMC1, PCDHGA5, COLEC12, HSP90B1, ALDH1A3, ARNT, TRIM36, THOC2, FHAD1, TARDBP, BMPR1A, ATG3, PREP, PRRC2B, RPTOR, SLC6A13, GXYLT1, COG6, KMT2C, LATS1, MAN1B1, ZBTB38, TUBGCP2, EPHX2, TVP23B, PLEKHG4B, STAT2, SYT16, TLR7, RAD18, SPAG9, CALHM6, TPM2, UBA3, ZNF433, CTTNBP2, CDH8, PCDHGA10, MZF1, NUDT21, PDE4C, SPG11, SWT1, PZP, DVL3, KDM5B, LAMC1, FABP4, DYNC1I1, SPATA31C1, LRGUK, LRRD1, BMPR1B, PCDHB7, TBX22, MAPK14, MYO10, CUX1, ZBTB46, AGBL2, MEI1, AIP, AP2A2, UCHL1, DMXL1, CHD6, RNF13, A2M, HNRNPH1, BTBD9, IPO7, MACF1, CFAP61, ABCC6, ABCA4, ADAMTS19, NRXN3, OLFM1, SH2D3A, BICRA, SLC22A1, SLC41A1, PPP1R26, CROCC, DPY19L4, STAU2, SNX29, JSRP1, NOMO2, SLC25A11, CCDC116, ANK3, MAP1S, RAPGEF2, IFT43, GOT1, CC2D2B, SH3PXD2B, TLR9, TLR2, POLR2E, GXYLT2, CHD9, NADSYN1, ZGPAT, VPS11, CRTC1, NUP214, PCDHB9, ZKSCAN2, ANKS6, IGSF21, TDRKH, FAM114A2, ODF2, CIRBP, CHD7, PIWIL4, RPAP1, FNDC1, AXDND1, CNTLN, ZFX, USP34, TCF21, ZNF451, HEATR4, KDM5C, ZSWIM5, GH1, HIVEP2, TVP23C-CDRT4, MUC16, LONRF1, ROS1, SERPINA2, ZDHHC12, KIAA1671, BOD1L1, PEAK1, SLC23A2, CEACAM7, TMPRSS6, NKAPD1, PCDHB3, MAPK8IP3, AKAP13, PLCE1, MYRIP, RIPOR2, TTL, MAN2C1, FBLN1, WNK4, TBR1, NDUFAF5, TEKT5, VPS41, ZFHX3, HEATR5A, ADAM11, FMNL1, TLX2, DCAF8, MAPK7, NCAPH, PLK4, DYNC1H1, DAG1, SAMD11, UNC13C, MBD2, CSPG4, MICAL2, STIM2, DGCR8, SLC10A1, DVL2, MKI67, LYSET, MAPK11

Column: 41598_2017_5960_MOESM5_ESM.xlsx-Supplementary_Table_5-Unnamed_290
Caption: (PKSP) search to identify novel putative substrates of these kinases. The resulting search produced 1234**5**  Supplementary Table 5
Genes (91): BRCA1, HDGFL2, DENND4C, MLXIPL, CCNY, CWC22, AMPH, RSPH10B, CIC, JUNB, LRRC14B, TMEM237, UNC13C, KRT27, APOL3, BCL2L12, TBL1Y, LY75, FBH1, MYO15A, TAOK3, TAOK2, EHBP1, MAK16, RIPK1, ZNF609, INTS3, BMX, C6orf62, SYNGR2, CCNT2, SOWAHB, ARMCX5, ZNF679, ZNF33A, HBS1L, ITIH6, AXIN2, SLC35A2, ARFGEF1, SP100, MTUS2, TAOK1, CCSAP, SIPA1L1, NTMT2, TMEM236, CCSER1, AFF3, SYCE1L, BRD4, RBM19, SRGAP1, ZNF33B, SH3BP2, SF3A3, SYCP2L, RSPH10B2, ARHGEF17, LCN9, ERICH6B, HEATR5B, CEP164, TBL1X, THOC3, MYLK, BRCA2, GDAP1, VPS41, PLEC, AKAP12, ZNF710, TBL1XR1, CCDC170, ACOT12, MLLT3, USPL1, DAB2IP, VASP, MAP3K14, TRIP11, APOL2, LATS1, ZNF718, HTR2A, E2F7, KBTBD3, CYP7A1, ITPRID2, IL1RAPL2, SPG11
